Paper: PMC11067031 (part 2 of 3)
Source: Rummagene, which extracts columns of genes from supplementary tables. Genes are given as human symbols even where the study used another organism, and not in the table's order.

Column: pnas.2317690121.sd05.xlsx-Sheet1-Differentially_expressed_genes_between_PML_RARA_GFP_vs_Empty_vector_GFP_human_hematopoietic_cells_at_day_7_by_single_cell_RNA-seq
Genes (1797): CD300LF, RHOU, PTH2, HLA-DRB1, SLC16A6, AUTS2, HMOX1, PRDM11, COL23A1, PPP1R9A, DMWD, PRORP, TLR2, APOBEC3B, ZNF521, GLIPR1, FEV, LHX6, TUSC3, OSCAR, MZB1, ZNF610, REPS1, SLC35G2, DTX3, SERPINE2, S100A8, DGAT2, SERPINH1, OCIAD2, CDK2, LY6E, PLD1, MARCKS, SEMA6A, TNFRSF18, ALS2, SYN1, LRRK2, SCIMP, SYK, LSP1, CRHBP, KLHL27, SLC27A2, SSTR2, CCR2, FBN2, GPR82, CHRNB1, SHROOM1, CD3D, CD82, PRKACB, CTSH, GATM, ACSM3, TK2, TSTD1, NRARP, ZNF709, CLDN12, NPHP3, AEBP1, FUZ, PAK1, TSPAN2, ITGB7, ADRA2A, FBXW9, ABRAXAS1, UBE2F, PEPD, MARCHF3, MYL9, HOXB4, EFHC2, ZNF853, MICAL3, MAGED1, DACH1, ARHGEF6, LILRA6, SHF, SLC35D2, LRRFIP2, THEMIS2, MC1R, UBE2E3, PPP1R27, RBM11, PTGS1, FAR2, EXTL2, ZNF385A, GIPC3, TTC38, ERG, SMYD3, MT1E, CCR5, SCT, NHSL2, ISG20, ACVR1B, CH25H, EPHA4, FBN1, GSTT2B, CHST14, SLC39A3, EPAS1, SKAP1, BRSK1, TREM2, ANKRD33B, APBA2, ST18, CD320, FCER1A, SIRPB2, APBB1, CLIC3, BTLA, PTGIR, THAP10, STING1, LGALS3BP, CAVIN1, ABI3, S100A9, LRRK1, CD180, CHCHD10, RDH10, TP53BP1, SLC43A3, SLFN13, EMILIN1, TP53I11, PRKCQ, BMX, CCRL2, TMEM52B, CYP2S1, VSIG4, CD4, WDFY4, AP4S1, NMB, ITGA6, DNM3, RNF122, LLGL1, LEF1, GLIS2, PYROXD2, TYRO3, RGL1, TRIB2, RNF144A, CST3, ELL3, CHMP4C, GMPR, PPP1R3G, ARHGAP31, CRIP1, TMEM273, ADAM19, JPH1, CBX2, CPAP, FKBP9, SEPTIN10, NLRC4, SLC40A1, ESYT1, CSRNP2, SERPINI1, PBXIP1, CLEC14A, NCF1, CYSLTR2, PLEKHA4, ZNF358, GPR18, TSPAN6, USP49, HES6, ARHGAP24, USP11, CPM, KIF1C, MDK, TLR4, PPP3CA, CD44, MPP3, RND2, NAALADL1, GPRIN3, TNFRSF8, CENPU, SERPINB8, INO80C, TBC1D12, P2RY13, CD99, ATP6V1G2, PPFIBP1, MED12L, CCR6, RGS1, CELF2, CASP1, SLC14A1, SERPINE1, HES4, ZNF792, SPOCK1, EXT2, CATSPER1, LLGL2, CD276, CNRIP1, CUL7, PACSIN3, YPEL1, PILRA, ARL4C, KIAA0930, CKM, CD163, IL3RA, TCAF1, FAM117A, HSPA6, PRDM8, DBN1, CREB5, CRMP1, DPY19L2, CACFD1, TMEM220, RTKN, SLC20A1, BCL2L1, TTYH1, USP31, SLC44A1, FST, PTK7, JAK2, ABCA2, OAS1, KCNK13, DIRAS3, RAB38, POMGNT1, PDE7B, ETS1, NKD1, MAGEH1, TMX4, B3GNT2, DLX3, BBS4, NCR1, NRG1, PHF13, P4HA2, TANC1, SPRY2, OSBP2, SLC46A3, ABHD12B, OTULINL, KRT18, SIGLEC1, MUC12, RAB15, RNASE6, EPB41L1, TIFAB, KIF3C, MX1, NOG, PNMT, KRT1, GAS2L3, KCNE1, DUSP5, BEGAIN, TMEM176B, SLC8B1, BEX1, TRAF4, MAP4K4, CXCL16, ADRB3, ENO2, IL10RA, MS4A7, MYL4, HSD3B7, IPCEF1, ZCCHC18, GFY, CDC42EP4, LILRB1, BEX2, MRTFB, HSPA13, TM7SF2, LRRC25, HSD11B1L, VANGL1, ELAPOR2, CHSY1, PRR9, SLC34A1, JAML, SOCS3, PLAAT5, PKN3, MAGI1, TMSB15A, TMEM176A, COL6A2, PLIN2, DOK4, ATP1A4, DDC, IL2RB, ZNF469, FZD7, NAP1L3, CFAP161, FSCN1, RHBDF1, CD93, KATNAL1, ANTXR2, SYTL2, RBM47, NDST3, SPAG16, CDKN2A, RGS9BP, PHLDA3, IL9R, DAPK1, ETNK2, TFPI, HENMT1, SCN4B, QPRT, EFNA1, SAMSN1, ETV4, TSC22D1, IL12RB1, FAM3C, ENHO, SCN9A, TNFRSF4, RBMS2, SULT1A2, BNC2, GIMAP7, DLX4, BEX3, DENND6B, GPR174, MLLT11, NBAS, KBTBD11, TMEM255B, IL6R, TLCD5, AMACR, ARHGEF19, MRC1, PLB1, PPARGC1B, ZFAND4, ZDHHC14, OBSL1, LANCL3, MXD3, SPI1, ZDBF2, MMP14, DHRS12, NPHP4, CD300E, CYBB, DUSP15, DIRAS1, NCS1, EMID1, PIP5K1B, SH3PXD2B, CACNA2D3, KCNAB3, KCTD12, NRSN2, CD69, UST, NAGS, CD1D, MTARC2, IFNGR1, IGFBP5, GIMAP4, CALCRL, MPEG1, MITF, SIPA1L1, IGSF10, TMSB15B, CTSZ, SSC5D, HLA-DQA1, VAT1, SERPINB10, NTRK1, RAMP1, COL5A1, TBC1D4, LAMP5, MFGE8, SELP, IL7, PITPNC1, SDS, CD74, GDF11, CDKN1C, TIMP1, KISS1R, LPAR5, NUDT10, KMO, SCART1, DCHS1, FCRLB, ADAP2, RELT, MEX3B, ZC4H2, KCNMB4, STAP1, TLR10, TFAP2E, AMH, CCDC188, B4GALNT1, PAQR7, TSPAN11, ARID5B, ITGAM, MIB2, GBP4, ZNF683, TSPOAP1, EPHB4, CD86, ADGRE2, GCA, P2RY11, CD72, TSEN54, ITGA9, FGD4, SMAGP, LDLRAD3, CRIP3, CAST, SLC2A10, CASP3, APOE, SLC12A5, PER1, PSD, KLRB1, PRAM1, RPS6KA4, S100B, DNAJC18, GPT2, PBX1, GSTM2, MARCKSL1, NANOS3, TNNI2, TCF7, FAM171A1, FNTB, SEC14L2, TEX101, PHC1, LST1, SERINC2, LY96, OLFM2, DLGAP4, CALCOCO2, CPVL, TXK, SYCE2, PLD3, SPIN4, PMEPA1, RUNX1, CDC42BPG, APH1B, STEAP4, SCML1, TMEM236, CTPS2, IFI30, ITPKA, ACOT7, RALA, TAFA5, BLVRB, ADM2, NT5DC2, CCND1, LILRB4, DBNDD2, CYP1B1, MAP9, SHTN1, JUP, NEURL1, SELENOW, RTL8B, FGD2, SLC8A1, ARL10, FZD2, GPAT3, B3GLCT, BEX4, MXRA8, CYTIP, EHBP1L1, ZNF710, HRH2, TBC1D2, MS4A4A, OSBPL5, NCF2, HAS1, SMCO4, MT1H, FKBP10, EGLN3, ABCB1, PTPRO, TEX9, CKAP4, ATP7B, ZNF366, CTSW, PTPN14, ECE1, ANXA8, SLC7A8, TGFBR3, CSTA, UBE2S, MAST4, GFI1B, IRF4, APP, AGRN, HMGB3, KLHDC2, COL18A1, YES1, NPM2, MYRF, CLIC2, CRBN, PALM2AKAP2, RHEBL1, PXYLP1, PDE3B, FNIP2, CYB561, PARM1, GALNT2, CFAP20, CD63, KLF2, KDM5B, ACP5, UBALD2, HLA-DRB5, CLEC10A, ANKRD35, IL6ST, DNM1, FBXO32, CDADC1, CTXN1, FHL2, IL18BP, OSBPL3, SLC7A5, TMIGD2, ARL15, IER3, UBB, ECEL1, PPL, PCSK5, PRELID2, ISYNA1, ADAM15, TCN1, TMEM164, DPYSL4, RBFOX3, OAS2, CD55, APOBEC3D, PTPRF, WFDC1, HLA-F, PLCD3, PTGES, DEPTOR, ZNF79, GAPT, KLF1, ITPKB, GNGT2, SBK1, DCUN1D3, NLRP12, LMO4, OSM, PARP9, SPRY1, NDFIP2, CARMIL2, THNSL2, HACD1, PPM1H, HOXB2, OSBPL11, CD300LB, PPA1, MOK, PDLIM4, FSD1, ARHGAP26, DHRS11, MPL, CD226, ADGRL1, BCAT1, ADGRE1, CLEC7A, PLEKHG4, TAL1, GABPB1, CCDC170, PTPN13, SLC7A7, GPCPD1, FOXB1, ST3GAL2, CAPN12, LTB, SACK1A, SPINK2, KLHL23, ELP6, KATNB1, TC2N, CIMAP1B, TMEM98, NBL1, TNFSF11, NUAK1, SFXN3, TPD52, ASGR2, GNPDA1, BCL6, RHOBTB3, CARD16, CAMK2D, ACOT4, CCDC171, PCBP4, PLSCR4, DYNC2I2, SPTAN1, FHAD1, ARHGAP23, APOC2, PXMP2, SMIM24, SRSF12, CNOT12, ABCC5, CLCN5, DEPDC7, DBNDD1, MMP23B, SLC39A11, STMN1, SLAMF7, CARHSP1, KDM4A, PPP1R26, DRC10, PRSS3, GYG2, JCAD, CCND2, ENPP3, FOXO3, TDRD9, CD1B, SGMS2, PLPP1, NUCB2, TNFRSF10C, AOAH, TNFSF10, P2RY6, GZMM, TMEM144, CHST8, ADCYAP1, RNF215, SERPINA1, TLR8, NFIL3, NTN1, DSE, ESPN, ERLN, FGFR3, KLF4, UBE2Q2, RCN1, MAF, TESPA1, SH3PXD2A, PRTN3, NBPF3, DRC4, EEF2K, NNAT, EEIG1, MS4A14, ROBO3, MCRIP1, CTNNBL1, SPMIP8, OR4D1, PROS1, FUT1, ZNF428, ALDH1L2, PRF1, SELPLG, BCAR1, AKAP12, LRP1, DAPP1, MLC1, XK, BASP1, ICAM4, STXBP5, ELAVL4, SLC15A3, KCNJ15, ANKRD18B, GATA2, BPTF, GBP5, SLC67A1, CACNB3, TGFBI, RTN4R, CDYL, NAGA, PLAT, LUM, ANGPT1, PRRT2, RAB31, MPO, SLC2A14, PLXDC2, NAIP, HYI, PML, PTGDR2, B3GNT7, LCN2, BCAS4, KCNK5, SLC22A5, PHLDB1, NT5M, KIFBP, CST6, CEACAM4, NR1H3, DDAH2, KCNH2, MARCO, BCR, PRKD2, SORL1, FAM8A1, MYB, NCR3, FGL2, CHRNA5, DTNA, HHIP, FPR3, STMN3, SHD, FAM151B, IRS2, GPRC5C, IRF8, KRT86, PPT1, OBSCN, MFAP2, IGFBP4, CRPPA, PRKX, MX2, GAL3ST3, BCL2A1, SLC46A2, C3, FSTL1, RASAL1, CHST12, KCNIP2, TLR1, GOLGA8B, ADGRA2, TCEAL3, DLL1, AGPAT4, CCDC102A, STX1B, ADA2, PLAC8, ENC1, AJUBA, SRGAP3, KCNMB1, MEX3D, SORBS1, LMBR1L, SOWAHC, GSTA4, ADORA2A, ZAP70, GAREM2, CCL28, PLXNA3, SNX33, BCL2, PRKG2, NFAM1, PJVK, LRRC70, SV2A, H2AX, FASLG, CCR1, JAKMIP2, MATR3, TMEM184B, LYST, HP, RSAD2, GPSM1, IGFBP2, ASIC1, PURG, CROCC, ST3GAL4, LGALS12, TYMP, NAAA, INKA1, FKBP1B, IL2RG, VASH2, TOX2, H1-1, NME7, VWA5A, TRO, PLCG1, PLEKHA1, HES1, IKZF4, CRYBG1, CEACAM3, MS4A6A, COL4A5, FAM227B, CREB3L3, KIFAP3, ALB, RPGRIP1, TCEAL8, CAPN2, ICA1L, SPEG, LILRA1, GKAP1, SCCPDH, ZNF48, CIART, HLA-DRA, PKIG, NHSL3, MDFI, MYCL, PSTPIP1, SLC4A8, FGFR1, PMAIP1, BRD7, BACH2, SLC18A2, LGALS3, CTSS, ZSCAN31, SSBP3, HDAC5, VSIR, CSF1R, EXD3, CMBL, MS4A4E, ATP9A, ASAP1, TRABD2A, TUBB4A, NRIP3, ZFPM1, ATP13A2, NCALD, IGSF6, USP20, IGLL1, NDFIP1, PARP8, ZNF329, ZSCAN2, ITK, INA, LEPROTL1, BEND5, SRRM3, KANSL1L, RPS6KA5, TENT5C, NYNRIN, ANG, FRMD4A, COQ10A, PTPN22, ZBTB16, TTYH2, IQGAP2, RBM4, MTSS2, LBX2, PLXNA4, AZU1, PTGER1, DUSP6, ITGB2, PTAFR, CLEC12A, ARHGAP25, CHN2, TLCD2, RIPOR3, IQSEC1, CLCN4, KDM7A, EGR3, PIMREG, LIPA, CD300C, ACER3, PTBP2, PKIB, HLA-DMA, IL13RA1, TRIB3, SPON2, TLE5, CEP70, DPP10, SDE2, TBC1D9, MAX, GCSAML, FGFR2, HFE, POU2F2, ARG2, FILIP1L, ARMH1, MT2A, GRN, ANKRD27, CYRIA, UBE2E2, CFAP210, TNS4, TRAF5, CCSER1, KIFC3, ANGPTL4, SEMA4B, ARMC8, CDCP1, FAM124A, KCNQ1, NPHP1, TEX30, H1-5, SIGLEC5, PCBP3, TCIRG1, NFYA, NMT2, PPM1J, TLR7, HBEGF, ARID3B, CTSG, PLA2G4C, PEAR1, CSF2RA, PLXNB2, RNF187, GMDS, COL2A1, STXBP6, PTOV1, FBXL2, BPHL, GPC2, KCTD15, KRT19, ADARB1, TNFSF4, TFR2, LGALS2, TRANK1, SLAMF8, SLC24A3, RTN1, CERCAM, ABCC3, RNF144B, TUBB6, HRH4, KRT81, RBPMS, GASK1B, PLVAP, TNFRSF25, TMEFF1, ARHGEF10L, CYTL1, HNMT, ATN1, AMT, MARCHF1, HS2ST1, GPR160, ADAMTS7, SLC18B1, ABLIM1, KYNU, IL1RN, PHLDA1, SCN7A, UPK3A, PID1, GBP2, CCL1, GPNMB, PDE10A, LTC4S, IL33R, EPDR1, NRXN2, STAM, SAMD14, IDS, ZNF385C, TSKU, PLN, CARD19, BLNK, MINPP1, LILRB3, PXDN, ANXA8L1, COTL1, PLBD1, FLNC, CD101, MTMR11, TMEM163, VWF, AK9, TMOD1, SLC8A3, CACNA1D, PTPRS, IGF1, HLA-DMB, YPEL4, MRC2, ABCA1, GNG2, GIMAP1, TRIM36, LAIR2, GOLT1A, EHD2, LGALS7B, ZNF467, ZSCAN18, PCDH9, GPR153, SPRY4, CITED2, CNN3, HLTF, ATAD3C, CDH26, LATS2, CKB, NAT14, SLC27A3, PTGDS, PNPLA7, MT1M, AMOTL1, SYTL4, SLC4A3, DVL3, FTCDNL1, AKT3, CIITA, WDR31, SEMA7A, CAV2, SOCS1, NCOR2, BST1, WT1, SMAD3, DUSP14, ACE, ITGA2B, ENG, B3GALNT1, LOXL4, GAPDHS, RETN, DYTN, ITGA7, ELL2, HLA-DOB, ODAD3, SERPINF2, LIME1, DAG1, FCGR2B, POLR1F, DMPK, TREML2, CCPG1, BCAS3, DHRS9, AGAP2, CLCNKB, RTKN2, FGR, WASF1, ADCY6, CHPF, SLC22A17, SLC37A2, NIPSNAP1, RGS16, GNA15, LGALS7, SIL1, KRT8, MPZL2, MEI1, TMEM64, KIF7, FGFBP2, MTA1, CCNG2, MAGED4, CRYBB1, DAB2IP, RBM38, LMTK2, NR4A1, TNFSF14, VAMP5, PHLDA2, BAALC, ARPIN, NECTIN1, PLTP, PRXL2B, CDC42BPA, IFT140, PALD1, EPB41L3, PPFIBP2, PPP1R16B, TNFRSF1B, ANXA5, ZNRF1, CCDC71L, GIMAP8, HAL, KLF12, CD2, ARMCX1, PCYT1B, COL6A3, DYNC2I1, CCDC3, SARDH, CLSTN3, LAX1, ATP2C1, OAS3, REEP2, STARD9, RFX8, UGT3A2, MYO6, CEBPA, ALDH2, SOCS2, PRSS57, SLC1A3, EPB41L5, PDE9A, SIRPB1, RRAGB, BDH2, CLDN7, KRT79, CNKSR2, MYOF, STON1, FCN1, ABCB4, P2RX1, DNMT3B, TLCD3A, GSG1L, TIGAR, MGAT3, SETD7, FERMT2, MICAL2, CCDC24, GPX3, TMEM150C, CRABP1, ZSCAN16, LILRA5, PALM, MYL6B, PTPRN, LY86, OLR1, EFNB1, GPR183, TMT1B, SALL2, HHEX, TSPAN13, CDC42EP5, SMARCD1, MT1F, TPM4, ADRB2, GRIK5, LDOC1, CLIP3, TNRC6C, PPP1R14C, LTK, ARID5A, HYAL3, KLHL13, A2M, SPINDOC, FPR1, MEST, ANKRD28, GNLY, F8A2, ZDHHC1, SDC4, CRB1, HACD3, MEX3A, FCGR1A, MBOAT7, ALCAM, PDLIM1, CCNJL, PGBD1, CLEC17A, LPAR6, HLA-DPA1, ST8SIA6, PIK3R6, AK7, PLEKHH3, NR4A3, CHST2, PIK3IP1, AFF2, TRAT1, FHL3, HLA-DPB1, RHOB, POLR3D, ALOX12, MXRA7, IFT22, CRISPLD1, CRACD, CRYZ, LGALS1, C1QC, ATP2B1, F13A1, SECTM1, SLAMF6, HK3, ZCCHC12, NRCAM, SEMA4A, KCNC3, ADAMTSL4, LRRC75B, LAYN, BSG, FADS3, HOMER1, SGK3, EDARADD, PDE3A, HSPG2, CD248, SPIRE1, LAMA5, SP7, LONRF3, DDX60, MCOLN2, DNAH8, SYDE1, TGFB1I1, MT1G, DOCK4, SLC15A2, NOD2, CHST11, AREG, ADAMTS3, ELANE, TIE1, TUBB2A, ZBTB12, AFDN, CTHRC1, STBD1, IFT81, APOL3, ZNF703, EFNA3, DTX4, PTH2R, GFRA3, HDGFL3, SERP2, S100A12, LY6G6F, LILRB2, ODF2L, SHANK1, POGLUT2, IRF5, C1QA, TRH, COBLL1, STRN3, CLU, PCGF2, RASA1, ZDHHC9, CD8B2, KLHDC8B, CCNA1, IKZF2, MTURN, ZNF599, FNBP1L, TLCD3B, PEAK3, TEAD2, PRLR, PDE4D, TTC7B, TNFAIP2, ZNF334, ZSCAN21, MPDZ, MELTF, TFDP2, IFITM1, NLK, CASTOR1, AHDC1, SOX4, HLA-DQB1, SYTL3, EXOC3L2, SEMA4C, MCTP2, XRCC1, CASTOR2, DNMT3A, TRIM16, HDC, TTC28, SOS1, HTRA3, PLCH1, ARHGAP4, MT1X, PLXNB1, ORAI1, ADAMTS1, FREM1, DIXDC1, TMEM72, ARMC5, KIAA1217, SEPTIN5, TIPE1, KLHL35, TMEM25, NAB2, FFAR4, SLC44A3, ATP2A1, TMEM221, TREX1, CTSF, RHBDD2, NR4A2, ABO, NEUROG3, TFEB, SCARF1, ALDH1A1, MAPK11, MSC, SBF2, PTPN9, PTPRJ, SLC44A2, P3H4, SMARCA1, SYCP2, PTPRN2, CREB3L4, IL1R2, TMEM44, GPR34, AHRR, CD302, RHOH, RASSF4, SERPING1, DNAJC9, GFI1, TNFSF13B, CEP19, NPTX1, TRIM24, MAGED2, BAMBI, CD1E, ALDH5A1, LAPTM4B, THRB, IGSF8, STAT4, GATA3, HOXB5, COL8A2, SAMHD1, SLC45A3, GZMA, CLEC4A, CCL3L1, OGFRL1, LRG1, TVP23A, GPR162, TIMP3, PTPN4, PATZ1, CNTNAP2, TTLL7, ADGRG1, IRX6, ACSBG1, H2BC14, KDELR3, PSIP1, ABHD17B, ZFYVE28, PRKAB1, OAF, PLD4, CCDC28B, RAC3, AZIN2, IQSEC3, RASD1, CD28, WWC2, VPS37B, TXNDC5, ZCCHC24, STAR, MST1, ICAM2, EVA1B, SPATS2, ZNF219, VCAN, CD8B, HS6ST1, MAST1, TEC, HCK, NTNG2, EXT1, NFATC4, CCDC136, ATP6V0A2, LCK, PTX3, TRPC1, XYLT1, PLXNC1, CYBRD1, BGLAP, MPP7, CDC23, HS3ST1, AKAP9, MMP11, HTR7, CASZ1, MAGIX, PTGDR, MACROH2A2, ABI2, IL17RE, SOWAHD, KCNK17, CCDC8, RGS2, PNMA1, CPA3, SPINK4, HLA-DOA, XBP1, AKR1C3, AIF1L, CCDC169, TPK1, MEFV, PPT2, PDE6G, FAM221A, TFEC, EPS15L1, S1PR1, SYT15, IL18R1, SSPN, IL32, TBC1D22A, NHERF2, LRWD1, S100A13, SPTBN2, CMKLR1, CAPN5, TNIK, OPTN, DLG5, TSPYL2, LYZ, CDH17, CDK6, LRP12, SEMA6C, NLRC3, MNDA, PTP4A1, MSI2, DSC2, TYROBP, ARK2C, ITM2A, AR, PDZD8, FLT3LG, TTC24, PADI2, MGAT5, STPG1, MICALL2, SPTBN1, PLA2G7, TCEAL9, RAMP2, LOXL1, NHLRC4, EDDM13, PLA2G2C, AQP3, ESAM, SOX13, MMP2, SEMA3F, RHEX, SRGAP1, PLEKHF1, STAC, TLR6, MFSD2B, LMTK3, PBK, FGFRL1, HOXB3, HOPX, VANGL2, TUBB3, VGF, MAP1LC3A, TEKT2, CD1A, CABLES1, PINLYP, SQOR, CPXM1, BMP1, PSAP, CXCL3, PIM2, ACP3, SIGLEC7, MTSS1, NPB, OR2C3, ARHGEF12, IFT80, FAM20A, HSPA1B, MMP15, ENPP2, MYH10, TLE1, CD1C, RRAS2, PCSK1N, EFEMP2, CIBAR1, MYCN, SLC2A4RG, ENOX1, PIK3C2B, DKK1, RAB13, TBC1D10A, SESN1, CENPVL3, LDLRAD4, SPATC1L, DUSP10, PLAAT4, SVOPL, KLRC3, PPME1, SULT1C4, FAIM, ERGIC1, CBLB, FBLN1, APLN, GAS6, CDK17, APLF, MAFF, HDAC9, HIP1R, MAP1A, CDH24, GPBAR1, SH2D2A, LHFPL6, BCL6B, TNFRSF12A, ABCA6, RFLNB, MYBPH, SNAI1, CHADL, SLAMF1, GPR35, PTPRCAP, CX3CR1, PLEKHA5, CFP, ST14, SSBP2, TOX, VAV3, CD14, CDH23, AFAP1L1, IGLON5, TRIM5, SLA2, EDN3, PROX2, SYNGAP1, SLC9A9, ZNF711, CELSR1, CHDH, CES1, PCSK4, PDGFD, CD96, MYO1F, SAMD15, LRRC4B, GRB10, ASB2

Column: pnas.2317690121.sd06.xlsx-gene_list_14_txt-Differentially_expressed_genes_between_PML_RARA_GFP_vs_C88A_PML_RARA_GFP_human_hematopoietic_cells_at_day_7_by_single_cell_RNA-seq
Genes (1676): MARCHF3, KDM5B, APBA1, BLVRA, TMEM164, GSG1L, JAM3, SIPA1, NFKB1, CTSZ, TSPAN13, SERPINB8, CARD16, ICA1L, RAC3, CAV2, BEX3, ST18, HOPX, CD36, MARK4, FGR, TNFSF11, LGALS1, ZNF853, TSPAN7, PHLDA1, CCND2, PRSS3, EPB41L5, SPINDOC, MYEF2, CCNJL, FXYD1, NDFIP2, PADI4, ARHGAP4, UST, TIGD7, GABARAPL1, PDE10A, FGFR1, TMEM216, CLSTN3, IL2RG, DBN1, GIPC3, ZNF599, GNG4, BCAS4, ZBTB46, CD8B, FHL2, TAL1, IFT81, CLCN5, CDA, PJVK, SERPINI1, CDKN1A, SLC25A29, CXCL16, FGFR2, GRIN2D, ELAVL4, IFT22, SOX4, ACVR1B, RAB15, EDARADD, PTPRS, KLHL23, CASTOR1, PKIG, IL4I1, EEF2K, PLAUR, PXYLP1, NPHP4, COQ10A, SLC46A1, CRISPLD1, MACROH2A2, BCL6B, PBX1, ATP1A4, NR4A1, COTL1, PIMREG, CREB3L3, TGIF1, LILRB3, FKBP10, HEMGN, RAMP2, RNASE3, BTBD8, UBE2E3, TCEAL4, DAPP1, TNFRSF4, KRT18, TFEC, TRPC6, TFR2, SDC4, PRKACB, PSD, KALRN, OSCP1, DSE, ALDH1L2, DDX60, CD244, ADAMTS14, MPP7, TMEM92, ETNK2, NRARP, SLC27A2, ARHGEF6, PADI2, MEX3B, KCTD12, RETN, EFHC2, SCN9A, TMEM98, LAG3, SLAMF7, SUV39H2, ARHGEF19, MAP1A, VCAN, BMAL2, TUBB1, RFLNB, CTNNA1, IL27RA, CSRNP2, MTCL1, KIAA1549, IFI30, NAALADL1, GCA, TMIGD2, GPR153, ADAM19, SACK1A, ENPP3, MKRN2, TRAT1, STMN3, DBNDD1, PPL, MAP4K4, STXBP4, SPTBN2, LEF1, FAHD2B, MRTFB, LAX1, SLC43A3, ADAMTS1, KRT81, SLC4A8, SBF2, SLC24A3, SH2D2A, CD300LB, USP31, PLXNB2, LRWD1, POLR1F, SLC18A2, CRMP1, FUZ, EPHB4, CYRIA, HOXB5, HECW2, ZDHHC1, CCSER1, CYP2R1, WDR64, CFD, FAM8A1, IP6K2, PLXNC1, PKIB, NHERF2, LDLRAD3, ITGB8, NPDC1, ANKRD28, TMEM64, HSF2, CLEC17A, GPR183, ADM2, CASP3, CDC42BPG, FASLG, KLHL13, AGRP, KLRB1, GALNT6, MCTP2, GPBAR1, MGAT3, ARHGAP31, MELTF, PLXNB1, HLA-DMB, NHLRC4, AFAP1L2, TMEFF1, PPP1R26, USP13, TNS4, MCEMP1, CRHBP, STARD9, PPFIBP2, KCNE1, STBD1, SCGB3A1, SYDE1, LGALS2, LLGL2, ABHD12B, DMWD, B4GALNT1, TGFBR3, ISG20, BICD1, AUTS2, SERPINB1, BRI3, ARPP21, RND2, LTK, LRP12, TNFRSF18, KRABD3, DYNC2I2, PRR9, CYP2S1, GPR162, FAM171A1, FYN, SLC67A1, OLFM2, NUCB2, SIPA1L1, CDK6, HP, KRT79, CDC14B, SERPING1, ARL4C, CEP70, ATP10A, NRCAM, CCNA1, PLEKHA5, GNLY, OGFRL1, DNAH8, ZNF624, SRC, SLC14A1, PLD3, MLC1, TUBB2A, ZNF428, ARVCF, ZFYVE28, CA2, SP7, MS4A4E, INA, EBI3, KHDC1, SPON2, COBLL1, TBX21, MED12L, CD4, TCF3, ANKRD18B, MMP2, ANXA5, ANKRD33B, MAST1, CCR1, BGLAP, PLA2G4C, EZR, SNCG, MMP15, JAML, SLC12A8, IL7, DEPDC7, DIAPH2, TPM2, ADAP2, BCL6, PTOV1, FEV, NR4A3, RAPGEF4, CDC42EP4, MSI2, NRIP3, CLCNKB, LGR4, APOBEC3G, MARCKSL1, RHOH, GMPR, ZNF155, SLC15A2, SERPINE2, ZSCAN21, DUSP15, APBB1, CCDC102A, ZNF443, PHC1, LAIR2, PRKG2, ITGB2, ADARB1, LRRC56, TMEM236, CNOT12, VAMP5, FGD4, EPB41L1, PLEKHG4, NTS, FNIP2, PTGDS, STING1, BPI, IL18R1, CA8, RRAS2, CLEC14A, ITGB7, SPIRE1, UBB, CYBRD1, COL4A5, KRT19, CD320, MFGE8, TUBA4A, SPINK2, CRYZ, PPFIBP1, GALM, HACD3, CFP, HACD1, HENMT1, IGSF8, KLHDC2, SPATC1L, HOXB4, PRF1, STAM, MOK, NCF1, SPTAN1, TLE6, ZNF219, TULP3, CROCC, FTL, ZNF620, THNSL2, NR4A2, ZSCAN26, SVOPL, LMTK2, CLEC7A, CYTH3, MAGED4, TCF7, DIRAS1, SLC17A9, VGF, MRAS, PRELID2, DYNLT2B, CERCAM, JCAD, CHMP4C, HCK, CLIP3, TRIB2, NPM2, ALDH3B1, CD248, RGL1, PSMB9, TNFRSF10C, EPHB6, SHTN1, SLC28A3, DKK1, SPMIP8, TSPAN6, CD99, EMILIN1, GPRC5C, CTSF, FADS3, LILRA5, ICAM1, MEGF6, LHFPL6, ADRB3, APOBEC3D, STMN1, BHLHE41, MT1M, FGL2, PRORP, COL17A1, CORO1A, EML4, C5AR1, GPR161, ROBO4, NKD1, MGAM, PAK1, KCTD1, SRGAP3, PMEPA1, ST8SIA6, HRH4, JUP, GABPB1, ADGRG3, IGFBP2, CD96, CST7, TLR1, DCAKD, NLRC3, ITM2A, CCR5, GAB2, GDF11, MT2A, THAP10, AVP, SLC35D1, LYST, CDC42EP5, ZNF541, LOXL4, RSAD2, TMX4, NT5C3B, NBL1, SIGLEC5, LIN7A, CAMK2D, CRACD, BCL2A1, COL23A1, USP11, POU2F2, BRD8, RASSF4, CRPPA, NCALD, CREB3L4, SCLY, TYMP, SMPDL3B, HDC, SPOCK1, RELT, PHLDB1, MZB1, KIF7, ACOT13, ITGB3, ERLN, ANKRD6, P2RX1, ZNF521, TRABD2A, ZNF69, GZMB, CCRL2, RPP25, TEX9, PALLD, TENT5C, ARHGAP25, CRABP1, PDE5A, TMEM25, LMO4, ZDHHC19, TTYH1, CEBPA, MDGA1, MSC, HLA-DQB1, PGBD1, JAK2, RCN1, PLVAP, GRN, CDH24, THRB, EPDR1, CD69, ALDH1A1, MYO1F, KBTBD8, SPIB, XBP1, SLC15A4, KCNH2, ATP7B, TSTD1, SOWAHD, P2RX7, DPP10, AREG, TMSB15B, SIRPB2, NRROS, GPR35, HES6, FST, BEX4, SEC14L2, FBXO32, PLB1, SYTL4, BMP1, CCDC28B, SH3BP2, LMTK3, FAM3C, BPTF, DENND6B, PCBP3, BMX, B3GNT5, BTG2, SLC44A2, PTPRJ, GP6, MT1E, SPIN4, CD1A, RTKN, LPAR5, MT1G, TCEAL8, NBAS, NMB, PDLIM4, FCER1A, DUSP10, APOE, RTKN2, MAFF, CHRNA5, RGS19, ST14, AMN, ZFAND4, RTN4R, CD93, DYTN, SYTL2, STRBP, KIRREL3, RBM47, CTHRC1, SCMH1, TP53BP1, NNAT, TOX, FBN2, CTSG, ACVR2B, PTH2, CSRNP1, KRT1, DCHS1, ETS1, DCUN1D3, KCNK5, IGFBP4, P2RY13, MIB1, NBPF3, SETD7, PIK3R6, MXRA7, PTPN4, SDS, PLEKHH3, FZD2, CROT, CST6, GATM, CSTA, SRGAP1, CDKL1, ALDH5A1, NPTX2, SV2A, TMEM163, CHN2, FGFR3, COL6A2, NR1H3, PLCB3, CLTCL1, CLU, IRX6, NUDT11, AMT, GARRE1, EGLN3, EFNA3, PRTN3, AQP1, EGR3, HOXB2, TRAF5, ELANE, OBSCN, CHST12, SEPTIN5, FFAR2, SLC8A1, FRY, CARMIL2, AJUBA, AHNAK, ABCB1, MBOAT1, CCDC152, TMEM221, ARMH1, ADCY9, SCT, PRKCQ, MLLT11, TNFSF13B, CD72, ITGA6, MYB, NFIB, ITPKB, PRAM1, ERG, RRAGB, CYB561, MARCKS, LRRK2, S100P, CHDH, AP1S3, PNMA1, GEM, ASAP1, DAB2IP, RUFY2, PROX2, AGAP2, HDGFL3, CRLF2, FOXH1, TIGAR, NCF2, LPAR1, GFY, FUT1, ANTXR2, HDAC9, GHRL, APBA2, EPHA4, PIM2, DHRS11, ADAMTS7, YPEL4, CABLES1, NTRK1, IL18RAP, SLC22A17, IGSF6, SLC20A1, MNMIP1, RTN1, SPIN1, TPD52, ABCD2, SNN, ATP13A2, PTPRCAP, ACER3, TSKU, PEAK3, NDST3, DOCK4, STX1A, ITGAM, LRRC4B, IL17RE, AQP3, PCBP4, MDFI, PLCG1, ALS2, KIAA0930, PTPN9, LCK, AMH, TSC22D1, CRIP1, RHBDF2, SAMSN1, DRC4, TXK, BEX2, LINC02210-CRHR1, GFI1, CST3, AIF1L, PYROXD2, DNAJB2, IGFLR1, CERS4, RIMKLA, KIF21B, GOLT1A, SLAMF6, OSBPL5, CCR6, NT5M, KDELR3, PPP1R13B, CD82, MS4A7, CASZ1, NOG, C1QA, CD1C, ARID5B, HES1, NYNRIN, CPLANE1, TTC28, ATP6V0A2, DMPK, ESAM, TBXAS1, PROCR, TBC1D4, TLR4, PHLDA3, FAM117A, SLC66A1, SAMD14, CHST14, LHX6, MTSS2, FZD7, TPM4, CCDC85C, DIRAS3, SPTBN1, CLEC2D, HSPB1, IPCEF1, DOCK10, INPP1, CNRIP1, CD7, ANXA8, MYL6B, TEAD2, PRKCI, DUSP6, CFAP210, ZG16B, SEMA3F, FLNC, GALNT2, KDM4A, MEX3A, KIFBP, BRSK1, TVP23A, ATP2B1, IQGAP2, ZNF385C, CR1, ENPP2, PINLYP, NMT2, HGD, BST1, TTLL7, CDH17, DNMT3B, AK7, NUDT17, LPAR6, ITGA9, DENND2D, CFAP73, ABCG1, NLRP12, MTURN, PTX3, SHROOM1, LRRC70, SOCS2, RPS6KA4, VGLL4, LMBR1L, TNNI2, SBK1, CLDN7, ZAP70, ABLIM1, ORM1, DAPK1, VPS37B, JAKMIP2, PF4, DLL1, HLA-DPA1, CD34, FREM1, CD101, GPAT3, ZNF366, GFRA3, ZSCAN16, MS4A6A, LUM, TRIM68, TMEM144, FSCN1, DLGAP4, SHD, ABI2, MMP23B, CDC42BPA, MYH10, VWA5A, RPS6KA5, RHBDL3, RGS16, TRIM24, SNAI1, FBLN2, RAMP1, MAX, REEP2, MEST, SPATS2L, BACH2, MPO, CSF1R, ARHGAP45, ADRB2, RHEBL1, SLC34A1, HLA-DRB1, SLC8A3, ZNF114, IL2RB, SLC44A3, GFOD2, MAFB, CALD1, PNMT, MAP1LC3A, PPARG, SH3PXD2B, TCN1, IDO1, BEX1, NUDT10, MBOAT7, DPPA4, ZNF48, ZNF683, CMTM2, PALM, RALA, GAS2L3, SARDH, GPRIN3, PBK, PLCH1, MMP14, PTGDR2, LDOC1, STAT4, EMB, GSTA4, SEMA4F, TUBB6, APOC2, SLC45A3, NTNG2, MYLIP, KRT86, PDE4D, TNFRSF25, AKR1C3, POLR3D, TSPOAP1, LTB, CACFD1, CYTIP, LRRC25, TSPYL4, MPDZ, SLC40A1, GAPDHS, SLAMF8, HLA-DPB1, STXBP5, CAVIN1, SPRY4, PGLYRP1, CD1B, SYNGAP1, ACP3, ARK2C, IRF4, SLC9A5, LY86, NFAM1, PRNP, FBXO6, TNFSF10, ALCAM, PTK7, TMSB4X, LSP1, TTC7B, PARP8, AQP2, SLCO4C1, LRRK1, STAR, TMEM220, ADAMDEC1, CKAP4, CHADL, LAPTM4B, LMO7, ABCA13, ZSCAN31, CTPS2, MAST4, ATP2A1, TFDP2, NCOR2, ESPN, TMEM263, PIK3R5, SMAD3, SLAMF1, RNASE6, AKAP6, PURG, CLDN10, VANGL2, DLX4, PALM2AKAP2, RBFOX3, COL2A1, LILRB2, PLAT, SLA2, EMID1, NPW, ZCCHC18, KCNC3, EFHC1, SORBS1, RHBDD2, SLC35G2, SOCS7, OAF, MEAK7, CIBAR1, EFEMP2, SPOCK2, AKAP12, PRSS2, KIFC3, DDAH2, CDCP1, ACOT4, DRC1, PLAAT5, WASF1, SIL1, AHRR, INKA1, ITPKA, MT1F, N4BP3, SELPLG, SEPTIN10, GNA15, ASB2, UGCG, BTLA, ADRB1, FAIM, CENPU, MRC1, HPGDS, SCN7A, ARHGAP9, TUSC3, PPM1H, EFNA1, ANKRD27, PTGS1, MEI1, FSTL1, CCL22, SCCPDH, SHISAL2A, TRIM14, SMO, HSDL1, SEMA6A, CADM1, ARL15, BCAT1, ENOX1, PLPP3, KDM7A, CALHM6, OAS3, HLA-DOA, PTH2R, PNPLA7, ACSBG1, UBE2E2, LIF, IKZF3, PLD6, RBM11, PTGES, JPH1, GPR34, GFI1B, SYTL3, EHBP1L1, TBC1D16, CFH, NCR3, ANKRD55, PCSK1N, CD74, IL18BP, KANK2, SALL2, ARG1, NCS1, MAP3K12, HBP1, GOLGA8B, IGF1, ASPHD2, CHST15, ZCCHC12, MAGED1, PCYT1B, NUAK1, CBX2, LAMP5, CIZ1, SQOR, PEPD, MUC12, DSC2, DNAJC9, ERGIC1, RHBDF1, SULT1C4, FBXL2, GNGT2, SLC2A4RG, SPI1, PRDM11, MARCHF1, CDYL, MX1, RGS9BP, TMEM191B, BAMBI, LEPROTL1, MFAP2, UGGT2, SSBP2, KBTBD11, TMOD2, SUN1, S1PR1, LAYN, COL8A2, HSPG2, SLC12A5, SMARCD1, SURF4, FKBP1B, PTPRF, TFPI, CPA3, CD8B2, RHOU, PHF13, FTCDNL1, TESPA1, TSPAN11, SSBP3, OSM, SOS1, HAL, HS6ST1, RAB31, SLC2A10, SLC35F6, ECE1, SMCO4, NFATC4, MT3, CRIP2, MICALL1, ACTA2, CLEC4A, UBE2S, RGS2, TRO, GBP2, GBP5, N4BP2L1, NAP1L3, SIX5, RASD1, GPR85, ASPHD1, NAP1L5, ZFP3, PTPRN2, MDK, CD180, PDE7B, MYO1E, ECEL1, HLA-DMA, UGT3A2, MMP11, GCSAML, SERPINB9, ABCD4, SERP2, TIFAB, TUBB4A, APOBEC3A, ADCYAP1, FCER2, ARPIN, CBLB, RDH10, C1QC, TTLL10, DRC10, SSTR2, GLIS2, TNFAIP2, TRANK1, SRRM3, CNN3, ZNF711, ZBTB16, ZNRF1, GPR150, CEACAM4, SPATS2, P2RY6, CCDC74A, NCR1, NME7, SYT2, SLC9A7, SIRPB1, TYROBP, MT1H, SDC2, CCND1, SPINK4, CHPF, NRSN2, SFXN3, DCBLD2, XRCC1, GABRE, CPXM1, PABIR3, HNMT, GPR160, GAL3ST3, PIK3IP1, CDKN1C, ELOVL3, GBP4, ZNF184, TRH, CRB1, ABO, RGL4, PHLDA2, CCNG2, CIITA, EPB41L3, CRTC3, DDC, GKAP1, S100A8, LUZP1, TLE5, KLRC3, AEBP1, TIE1, CELSR1, CD151, SLC7A5, CMBL, CTSD, CLIC3, SLC4A3, PACSIN3, P3H4, ZSCAN2, FGD2, CASTOR2, CHST8, IER3, STAP1, MTMR14, MYOF, TRIM36, ZCCHC24, DHRS12, ZDHHC9, INO80C, TEC, CHST11, CD276, TIAM1, AZU1, KIAA0753, CCDC88B, CSF2RA, GRIK5, AFF2, PRRT2, PDZD8, TMSB15A, COL6A3, PLXNA3, PLCD3, DNAJC18, CREB5, LAMA5, PLTP, USP49, GRAP, SERPINE1, LY6G6F, BCR, VASH2, FBXO2, ITPRIPL2, MAGED2, CEACAM1, SPRY1, CD55, PROS1, DYNC2LI1, CD3D, CACNA2D3, ANKRD35, RHEX, KIF3C, OCIAD2, FILIP1L, REPS1, SULT1A2, ZNF792, CIMAP1B, CD86, TNFRSF9, MXRA8, ZNF703, ARHGEF12, ACP5, DEPP1, IKZF2, CLEC5A, SELP, OPN3, CXCR3, PER1, HOXB3, KCNMB1, GPR82, TSPAN10, PDK4, ITGAX, GATA3, GPR18, CENPVL3, ALB, TXNDC5, ARHGAP24, CALCOCO2, TDRD9, VSTM1, ABCB4, PRXL2B, ADGRL1, APLF, TBC1D9, STON1, FSD1, RBP4, AR, OSBPL3, ITK, CEBPE, PLD4, ETV2, UNC5CL, PITPNM1, KATNB1, ARMCX1, AXL, LMNA, ARID3B, DLX3, IL9R, MT1X, FBLN1, ABI3, NLRC4, ST3GAL4, ACE, PSIP1, FAM227B, KCNQ5, SLC15A3, SLC41A1, ENO2, VWCE, ZNF467, SHANK1, DUSP14, PDE6G, ARHGAP15, HIC1, SCN4B, SPP1, CCL1, CTSW, PARM1, MRC2, MINPP1, CDK17, KCTD15, ASTN2, TIMP1, TBC1D10A, PTPN14, LACC1, PIK3CA, ANXA8L1, SSC5D, AHDC1, AMOTL1, RBMS2, AK9, UNG, ANXA9, RUNX3, PLN, CAMK1D, GPR174, CCDC3, SERPINH1, NAB2, STAB1, CLEC10A, ROBO3, EXT2, ATG9A, OBSL1, OR2C3, RHOBTB3, TLCD5, EXT1, ZNF709, PIK3C2B, SLITRK6, NT5DC2, SLC39A11, DNM1, SCRN1, PLPP1, COL5A1, IFFO2, STXBP6, SLC2A3, NEURL1, EPS15L1, MSRB1, ZNF287, CD79B, CFAP36, GAS6, EEIG1, TLR10, NPB, ABCA2, FCRLB, MTMR8, TCAF1, TYRO3, RNF215, SCIMP, SEPTIN8, CHCHD10, IRX3, SKAP1, TLCD3B, POLR3B, PLXDC2, HLA-DQA1, SNAP47, NHSL3, MOB3B, GSN, BCL2, EDN1, SMYD3, PKN3, ZDBF2, TMOD1, PAQR6, EXOC3L2, FHL3, ATN1, RBPMS, ANGPTL4, MAGEH1, CD9, DIXDC1, SHF, GRB10, CD24, ICAM2, HAS1, CYBB, AZIN2, PRKD2, CD70, MBNL2, LTB4R, LGALS7B, S100A13, CHST2, TMC8, ARG2, BDH2, CCDC136, PPP1R27, ADAMTSL4, BDNF, TTC24, CASP1, HS2ST1, TNFRSF12A, TNRC6C, SH3PXD2A, ATP2C1, GPC4, IQSEC3, SERPINB10, GPR132, PAQR5, ZNF445, IGFBP5, BAALC, ZNF79, OPTN, PNOC, GOLGA6L4, ATF3, SERPINA1, CRIP3, SSPN, ATAD3C, TANC1, POGLUT2, CEACAM8, RAB30, ARMC8, RAB3C, MYRF, IL33R, USP35, GPR155, CLDN3, MYCN, CILP2, GNA11, H1-1, TP53I11, ZBTB12, TCEAL3, IL6R, HMOX1, TRAF4, PTGER1, NPTX1, SOCS1, CTXN1, VAT1, CXCL2, PCDH9, HIVEP3, GPSM1, HIP1R, GBP1, HHIP, TNFSF14, CYTL1, ZNF704, SACK1F, TAFA5, C1QB, CKB, S100A9, CACNB3, APLN, HLA-DOB, MCOLN2, ABCA1, DOK4, PPCDC, LILRB4, CD1E, MTSS1, WT1, CATSPER1, ETV4, CNKSR2, THEMIS2, PRDM8, LGALS7, KLF1, CD1D, SLC46A3, MIOS, C1QTNF4, MVD, COPZ2, RIMKLB, PLEKHF1, FGFRL1, ZDHHC15, KMO, KLF12, ST3GAL2, ATP6V1G2, GYG2, ARHGAP23, AP4S1, BPHL, PXDN, BNC2, ACY3, BASP1, B4GALNT3, PDE3B, PLA2G2C, PTGDR, AFDN, IGF2BP1, TSPAN18, SCML1, CCL23, MATR3, ASIC1, PTPRN, TUBB3, ALOX15B, MREG, RNF130, LTBP1, PGF, SCART1, PDE4A, EHD2, SESN1, DLG5, B3GALNT1, EGR1, GATA2, PTPRO, HLA-DRA, SAMHD1, ADGRG1, PPM1J, EXD3, SOX13, EDN3, HLA-DRB5, PDE4B, IL13RA1, GALNT18, TSEN54, SIGLEC7, ELL2, SRSF12, CYP4F3, TRIM16, FOXB1, DHRS3, TBC1D12, ANGPT1, RGS1, GZMA, RGL3, KCNH3, MICAL2, SNX33, C3, TTYH2, TNIK, ABHD17B, KIFAP3, DTX3, BCL2L1
